Paper: PMC10669156
Gene lists read by software from the paper's tables and supplementary files (Rummagene). Names were converted to human gene symbols, whatever the organism studied; row order is not kept.

Column: bioengineering-10-01315.nxml--Unnamed_0
Caption: biomarkers probed and the Ct values for unencapsulated and encapsulated cells are shown in **Table 3**  Assay identification numbers and Ct values for unencapsulated and encapsulated MSCsGUSBCD34CD45CD90CD29CD44ACANSOX9Col2a1ALPLRUNX2
Genes (10): PTPRC THY1 CD34 CD44 ALPL ITGB1 SOX9 RUNX2 ACAN GUSB
